Gene lists read by software from the paper's tables and supplementary files (Rummagene). Names were converted to human gene symbols, whatever the organism studied; row order is not kept.

Genes (5): MMAA, MMAB, NDP, PCCA, PCCB
Column: 10545_2018_Article_244.nxml--Mutation

Paper: PMC6327009
